Paper: PMC9179584
Source: Rummagene, which extracts columns of genes from supplementary tables. Genes are given as human symbols even where the study used another organism, and not in the table's order.

Column: cancers-14-02751.nxml--Gene
Caption: modulated by more than 1.5-fold in response to SMAD3 depletion, compared to control cells (**Table 3**)  SMAD2 and SMAD3 Depletion Affect the Transcription of Different Genes Involved in Cell InvasionGeneSMAD3 regulated genesRHOBITGB2VIMSMAD2 and SMAD3 regulated genesCSF1ARF6
Genes (7): ITGB2, RHOB, RPLP0, SMAD2, SMAD3, VIM, ZFYVE9
